Paper: PMC11291156
Source: Rummagene, which extracts columns of genes from supplementary tables. Genes are given as human symbols even where the study used another organism, and not in the table's order.

Column: media-1.docx-1-Sample
Genes (8): C2, C3, C5, C12orf57, C6, C7, C4A, C9
